Gene lists read by software from the paper's tables and supplementary files (Rummagene). Names were converted to human gene symbols, whatever the organism studied; row order is not kept.

Genes (44): BDNF, CCL1, CCL13, CCL17, CCL2, CCL5, CCL7, CCL8, CSF1, CSF3, CXCL10, CXCL13, CXCL5, CXCL9, EGF, FGF4, FGF6, FGF7, FGF9, GDNF, HGF, IGF1, IGFBP1, IGFBP3, IGFBP4, IL10, IL13, IL15, IL2, IL3, IL4, IL5, IL6, IL7, KITLG, LIF, MIF, NTF3, NTF4, PIGF, TIMP1, TNF, TNFSF14, VEGFA
Column: 12276_2026_1817_MOESM2_ESM.xlsx-Table_S9-Table_S9_Regulated_cytokines_in_conditioned_medium_CM_from_CRC_versus_NCM460_cells

Paper: PMC13633250
